Source: Rummagene, which extracts columns of genes from supplementary tables. Genes are given as human symbols even where the study used another organism, and not in the table's order.

Genes (6): ABCA8 APOE COL1A1 CXCL14 GAPDH IL6
Column: Table2.xls-Sheet1-Table_S_2_primer_sequences

Paper: PMC12887699
